Paper: PMC11316025
Source: Rummagene, which extracts columns of genes from supplementary tables. Genes are given as human symbols even where the study used another organism, and not in the table's order.

Column: 44319_2024_203_MOESM11_ESM.pdf-1-RHOG
Genes (16): RND3, RHOV, RHOJ, RHOQ, RHOH, RND1, RHOU, RHOC, RHOB, RHOBTB2, RND2, RHOA, CDC42, RHOF, RHOD, RHOBTB1

Column: 44319_2024_203_MOESM11_ESM.pdf-1-Unnamed_32
Genes (21): ARL13B, ARL13A, TRIM23, ARL1, ARL5A, ARL8A, ARL5C, ARFRP1, ARL9, ARL5B, ARL17B, ARL4D, ARL11, ARL3, ARL14, ARL6, ARL2, SAR1A, ARL4C, ARL4A, ARF6

Column: 44319_2024_203_MOESM11_ESM.pdf-1-Unnamed_34
Genes (5): RASSF3, RASSF4, RASSF5, BRAF, RASSF8

Column: 44319_2024_203_MOESM11_ESM.pdf-2-ARL5C
Genes (10): ARL8A, ARL10, ARL8B, ARL6, ARFRP1, ARL13B, ARL13A, ARL2, ARL3, SAR1A
